Paper: PMC11749543
Source: Rummagene, which extracts columns of genes from supplementary tables. Genes are given as human symbols even where the study used another organism, and not in the table's order.

Column: jitc-13-1-s001.pdf-0-Unnamed_0
Genes (6): PIK3CA, BRAF, SMAD4, KRAS, TP53, APC
